Source: Rummagene, which extracts columns of genes from supplementary tables. Genes are given as human symbols even where the study used another organism, and not in the table's order.

Genes (13): MET GSK3B EPS8 SOS1 NAV2 FYN RABGAP1L KRAS RABGAP1 DNM3 MYOF YES1 RAF1
Column: pnas.201717782.nxml--Gene_name
Caption: in which these insertions were discovered. The most promising candidate genes are listed in **Table 1**  Candidate genes from a transposon mutagenesis screen for resistance to afatinib in the EGFR-mutant PC9 lung adenocarcinoma cell lineMETYES1FYNGSK3BSOS1DNM3NAV2EPS8KRASMYOFRABGAP1LRAF1RABGAP1

Paper: PMC6042104
